Paper: PMC6057490 (part 1 of 2)
Gene lists read by software from the paper's tables and supplementary files (Rummagene). Names were converted to human gene symbols, whatever the organism studied; row order is not kept.

Column: mmc2.xlsx-Table_S1-Unnamed_11
Caption: protein level changes at 10 time points during the cell cycle across 3,356 proteins (**Table S1**)  Table S1. Cell-Cycle-Dependent Protein Levels Quantification, Related to Figure 1Relative protein levels during the cell cycle experiment (n = 3,356). Relative protein levels at 10 time points after release from G2 arrest are listed in columns M–V, each headed with the respective time after release. See Figures 1C and S1A for experimental design and details
Genes (1641): AADAT, AAMP, AANAT, AASDH, AASS, AATF, ABAT, ABCB6, ABCB7, ABCE1, ABCF1, ABCF2, ABCF3, ABHD11, ABHD13, ABT1, ABTB1, ACAT1, ACD, ACLY, ACO2, ACOT13, ACP1, ACP6, ACSF3, ACSS1, ACTR2, ACTR5, ACTR6, ACTR8, ADA, ADAT2, ADAT3, ADCK1, ADCK2, ADCK5, ADHFE1, ADI1, ADK, ADRM1, ADSL, AFG1L, AFG2A, AFG3L2, AGMAT, AHCTF1, AHCY, AHSA1, AIMP1, AK2, ALAD, ALDH18A1, ALDH4A1, ALDH5A1, ALG11, ALG12, ALG13, ALG14, ALG2, ALG3, ALG5, ALG6, ALG8, ALG9, ALKBH1, ALKBH8, ALLC, ALYREF, AMD1, AMT, ANAPC4, ANKZF1, ANLN, AP2M1, AP3D1, APIP, APRT, APTX, AQR, ARCN1, ARF6, ARFGAP1, ARHGAP1, ARIH1, ARPC2, ARPC3, ARPC4, ASCC2, ASCC3, ASH2L, ASL, ASMTL, ASNS, ASPG, ASPSCR1, ASS1, ATAD1, ATE1, ATG3, ATIC, ATOX1, ATP13A1, ATP23, ATP5F1A, ATP5F1B, ATP5F1C, ATP5F1D, ATP5F1E, ATP5IF1, ATP5ME, ATP5PB, ATP5PD, ATP6V0C, ATP6V1A, ATP6V1D, ATP6V1F, ATP6V1H, ATPAF1, ATPAF2, AVL9, B3GALNT2, BAG1, BCAS2, BCCIP, BET1, BIN3, BMS1, BNIP1, BOLA1, BOLA3, BOP1, BRD8, BRF1, BRIX1, BSDC1, BTAF1, BUB3, BUD23, BUD31, BYSL, C1D, C1QBP, C2orf76, C9orf78, CACFD1, CACTIN, CAD, CAPZB, CARNMT1, CARS1, CAT, CBS, CCDC12, CCDC124, CCDC47, CCS, CCT2, CCT3, CCT4, CCT5, CCT7, CCT8L2, CDC123, CDC23, CDC26, CDC37, CDC40, CDC42, CDC45, CDC5L, CDC73, CDIPT, CDK11B, CDK5, CDK7, CDK9, CEBPZ, CENPC, CENPI, CFDP1, CHAF1A, CHAF1B, CHCHD4, CHEK2, CHMP1B, CHMP2A, CHMP3, CHMP5, CHMP7, CHTF18, CIAO2B, CIAPIN1, CKAP5, CLINT1, CLNS1A, CLP1, CLPB, CMPK1, CMSS1, CNNM4, CNOT1, CNOT2, CNOT3, CNOT4, CNOT9, CNTRL, COA3, COA4, COA5, COA6, COG1, COG3, COG4, COG5, COG6, COG8, COMT, COPA, COPB1, COPB2, COPE, COPS2, COQ2, COQ3, COQ4, COQ5, COQ6, COQ7, COQ9, COX10, COX14, COX15, COX16, COX17, COX20, COX5A, COX5B, COX7A2L, COX7C, CPOX, CPS1, CPSF1, CPSF2, CPSF3, CRISPLD2, CRNKL1, CRYM, CRYZ, CS, CSE1L, CSNK2B, CSTF3, CTDP1, CTH, CTNNBL1, CTR9, CTSA, CTU1, CTU2, CUL1, CUL3, CWC15, CWC22, CWC25, CWC27, CWF19L1, CWH43, CXXC1, CYB5R4, CYB5R5, CYC1, CYCS, CYP51A1, CZIB, D2HGDH, DAD1, DAP3, DARS1, DARS2, DBNL, DBR1, DCAF13, DCAF7, DCAKD, DCLRE1A, DCP2, DCPH1, DCPS, DCTD, DCXR, DDB1, DDOST, DDX10, DDX18, DDX23, DDX24, DDX27, DDX31, DDX46, DDX47, DDX49, DDX51, DDX52, DDX54, DDX55, DDX56, DDX6, DENND11, DENR, DGAT1, DHCR7, DHDDS, DHDH, DHFR2, DHODH, DHPS, DHX15, DHX16, DHX29, DHX35, DHX37, DHX38, DHX57, DHX8, DICER1, DIMT1, DIS3, DIS3L2, DKC1, DLAT, DLD, DLST, DMAP1, DNAJA3, DNAJC1, DNAJC11, DNAJC2, DNAJC21, DNAJC7, DNAJC9, DNPEP, DNTTIP2, DOHH, DPAGT1, DPH1, DPH2, DPH5, DPH6, DPH7, DPM1, DPY30, DR1, DRAP1, DRG1, DRG2, DROSHA, DTD1, DTL, DTYMK, DUS1L, DUS2, DUS3L, DUS4L, DUT, DXO, EARS2, EBNA1BP2, ECPAS, EDC3, EDC4, EDF1, EEF1AKMT2, EEF2, EFTUD2, EIF1AD, EIF2A, EIF2AK4, EIF2B1, EIF2B2, EIF2B3, EIF2B4, EIF2B5, EIF2S1, EIF2S2, EIF3A, EIF3B, EIF3D, EIF3E, EIF3F, EIF3G, EIF3H, EIF3I, EIF3J, EIF3M, EIF4A2, EIF4A3, EIF4B, EIF4G2, EIF5, EIF5B, EIF6, ELAC2, ELL, ELOC, ELOF1, ELP1, ELP2, ELP3, ELP4, ELP6, EMC1, EMC2, EMC3, EMC4, EMC7, EMG1, ENOPH1, ENY2, EPRS1, ERCC1, ERCC2, ERCC3, ERCC6, ERG28, ERGIC2, ERGIC3, ERMP1, ESF1, ETF1, ETFA, ETFB, ETFDH, EXOC1, EXOC2, EXOC3L1, EXOC4, EXOC5, EXOC7, EXOC8, EXOSC1, EXOSC10, EXOSC2, EXOSC3, EXOSC4, EXOSC5, EXOSC6, EXOSC7, EXOSC8, EXOSC9, FA2H, FAHD1, FARS2, FARSA, FARSB, FAU, FBL, FCF1, FDFT1, FDPS, FDXACB1, FDXR, FECH, FEN1, FH, FHIT, FIP1L1, FIS1, FLAD1, FLCN, FNTA, FPGS, FTSJ3, FXN, G3BP1, G6PD, GALE, GALK2, GALT, GAMT, GANAB, GAR1, GART, GATA6, GATB, GBF1, GCH1, GCLC, GCLM, GCN1, GCSH, GDA, GET1, GET3, GET4, GFER, GFM1, GFM2, GID4, GID8, GINS1, GINS3, GLDC, GLE1, GLMN, GLO1, GLRX3, GLRX5, GLUL, GMPPA, GMPPB, GMPS, GNL2, GOSR1, GOSR2, GOT2, GPAA1, GPCPD1, GPD2, GPI, GPN1, GPN3, GPS1, GPX7, GRHPR, GRWD1, GSR, GSS, GTF2A2, GTF2B, GTF2E1, GTF2E2, GTF2F1, GTF2F2, GTF2H3, GTF2H4, GTF3C4, GTF3C6, GTPBP10, GTPBP4, GUK1, H6PD, HAT1, HBS1L, HCCS, HDDC2, HDHD3, HDLBP, HEATR1, HEATR3, HGH1, HIBCH, HID1, HIKESHI, HIRA, HLCS, HM13, HMBS, HMGCR, HSCB, HSD17B2, HSD17B7, HSPA14, HSPA5, HSPA9, HSPBP1, HSPD1, HSPE1, HTATSF1, HUWE1, HYOU1, IAH1, IARS1, IARS2, IBA57, IDE, IDH3A, IDNK, IFRD1, IGBP1, IGF2R, IGHMBP2, IMMT, IMP3, IMP4, IMPACT, INCENP, INO80, INO80B, INO80C, IPMK, IPO11, IPO13, IPO4, IPO9, IPPK, ISCA1, ISCA2, ISCU, IST1, ISY1, ITPA, IVL, IWS1, KARS1, KDM1B, KDSR, KGD4, KHDC4, KIF22, KIFC1, KIN, KMT2E, KNOP1, KPNB1, KRI1, KRR1, KTI12, LAMTOR2, LAP3, LARS1, LARS2, LAS1L, LCLAT1, LCMT1, LCMT2, LEMD3, LENG8, LEO1, LIAS, LIG1, LIPT2, LONP1, LONRF1, LSG1, LSM1, LSM2, LSM3, LSM4, LSM5, LSM6, LSM7, LSS, LTA4H, LTN1, LTO1, LTV1, LYAR, LYRM4, LYRM7, MAD1L1, MAF1, MAK16, MAN1B1, MAN2C1, MAP3K4, MAPK7, MARS2, MCM2, MCM3, MCM4, MCM5, MCM6, MCM7, MCMBP, MCTS1, MDH2, MDN1, MDP1, MEAF6, MECR, MED1, MED11, MED14, MED17, MED18, MED21, MED22, MED27, MED31, MED4, MED6, MED7, MED8, METAP1, METAP2, METTL1, METTL18, METTL21C, METTL6, MFAP1, MGLL, MICOS10, MINPP1, MIOS, MIPEP, MIX23, MLST8, MMGT1, MMS19, MNAT1, MOCS3, MOGS, MON2, MOSPD2, MPC1, MPC2, MPHOSPH10, MPHOSPH6, MPI, MPPE1, MPV17, MRE11, MRI1, MRM1, MRPL1, MRPL11, MRPL12, MRPL13, MRPL15, MRPL16, MRPL17, MRPL19, MRPL2, MRPL22, MRPL23, MRPL28, MRPL3, MRPL33, MRPL4, MRPL41, MRPL43, MRPL44, MRPL46, MRPL47, MRPL54, MRPL9, MRPS12, MRPS14, MRPS15, MRPS16, MRPS2, MRPS25, MRPS33, MRPS35, MRPS5, MRPS6, MRPS7, MRPS9, MRRF, MRTO4, MSH2, MSH6, MSMO1, MSRA, MSTO1, MT-CO1, MT-CO2, MT-CYB, MTAP, MTFMT, MTHFD1, MTHFR, MTIF2, MTIF3, MTOR, MTREX, MTRR, MTX1, MVD, MVK, MYBBP1A, MYG1, N4BP2, N4BP2L2, NAA20, NAA25, NAA35, NAA38, NAA50, NACA, NADK, NADSYN1, NAE1, NAF1, NAGS, NAPRT, NARS1, NASP, NAT10, NAT9, NAXD, NBAS, NBN, NBR1, NCAPD2, NCAPG, NCAPH, NCBP1, NCBP3, NCOR1, NCS1, NDC1, NDC80, NDOR1, NDUFAF1, NEDD8, NEMF, NFS1, NFU1, NFX1, NFYA, NFYB, NFYC, NGDN, NGLY1, NHP2, NIF3L1, NIFK, NIP7, NIT1, NIT2, NLE1, NMD3, NOB1, NOC2L, NOC3L, NOC4L, NOL10, NOL11, NOL6, NOL8, NOL9, NOLC1, NOM1, NOP10, NOP14, NOP16, NOP2, NOP53, NOP56, NOP58, NOP9, NOPCHAP1, NPEPPS, NPLOC4, NPRL2, NRDE2, NSA2, NSDHL, NSF, NSRP1, NSUN2, NSUN5, NUBP1, NUCLEOLIN, NUDC, NUDT12, NUDT5, NUDT8, NUP107, NUP153, NUP155, NUP188, NUP205, NUP214, NUP35, NUP37, NUP42, NUP50, NUP54, NUP58, NUP85, NUP93, NUP98, NUS1, NUTF2, NVL, OGFOD1, OLA1, OMA1, OPA3, OPLAH, ORC6, OSBPL3, OSGEP, OTC, OXA1L, PA2G4, PAF1, PAICS, PAK1IP1, PAM16, PAN2, PAN3, PANK4, PAQR3, PARK7, PARS2, PASK, PATL1, PBDC1, PBLD, PBRM1, PC, PCF11, PCID2, PCNA, PCNT, PCSK7, PCSK9, PCYT2, PDCD11, PDCD2, PDCD5, PDE12, PDHB, PDHX, PDPK1, PDSS1, PDXK, PDXP, PELO, PELP1, PES1, PEX13, PEX14, PEX16, PEX19, PEX3, PEX6, PEX7, PFAS, PFDN1, PFDN2, PFDN4, PFDN5, PFDN6, PFN4, PGD, PGLS, PGM3, PHB1, PHB2, PHF12, PHF3, PHF5A, PHGDH, PI4KA, PI4KB, PIF1, PIGA, PIGG, PIGL, PIGN, PIGS, PIGT, PIGX, PIK3R4, PIN1, PINX1, PIPOX, PISD, PITHD1, PITRM1, PLAA, PLPBP, PLPP5, PLRG1, PM20D1, PMPCA, PNKD, PNKP, PNN, PNO1, PNP, PNPO, POLA1, POLA2, POLD1, POLD2, POLD3, POLE, POLE2, POLE3, POLE4, POLR1A, POLR1B, POLR1C, POLR1D, POLR1E, POLR1F, POLR1G, POLR1H, POLR2A, POLR2B, POLR2C, POLR2D, POLR2E, POLR2F, POLR2G, POLR2H, POLR2I, POLR2K, POLR2L, POLR3A, POLR3B, POLR3C, POLR3D, POLR3E, POLR3K, POMP, POMT1, POMT2, POP1, POP5, POR, POSTN, PPAN, PPAT, PPCS, PPHLN1, PPID, PPIH, PPIL1, PPM1G, PPM1L, PPME1, PPOX, PPP1R10, PPP1R16A, PPP1R7, PPP4C, PPP5C, PPP6C, PPT1, PPWD1, PRC1, PRDX2, PRDX5, PRIM1, PRIM2, PRKCSH, PRMT3, PRMT5, PRP4K, PRPF19, PRPF3, PRPF31, PRPF39, PRPF4, PRPF6, PRPF8, PSAT1, PSMA1, PSMA2, PSMA3, PSMA4, PSMA5, PSMA6, PSMB1, PSMB2, PSMB4, PSMB7, PSMC1, PSMC2, PSMC3, PSMC4, PSMC5, PSMC6, PSMD1, PSMD10, PSMD11, PSMD12, PSMD13, PSMD14, PSMD2, PSMD3, PSMD4, PSMD5, PSMD6, PSMD7, PSMD8, PSMD9, PSMF1, PSMG4, PSPH, PTDSS2, PTGES3, PTPA, PTRH1, PTRH2, PUDP, PUM3, PUS1, PUS3, PUS7L, PWP1, PWP2, PXMP2, QTRT1, QTRT2, RAB7A, RABAC1, RABEPK, RABGEF1, RABGGTA, RABIF, RACK1, RAD18, RAD50, RAD51, RAD52, RAE1, RAN, RANGAP1, RANGRF, RARS2, RB1CC1, RBBP6, RBKS, RBM19, RBM22, RBM25, RBM28, RBM34, RBM42, RBMX2, RBX1, RCC1, RCHY1, RCL1, RER1, REX1BD, REXO1, REXO2, REXO4, RFC1, RFC2, RFC3, RFC4, RFC5, RFK, RFT1, RHEB, RICTOR, RIDA, RIF1, RINT1, RIOK1, RIOK2, RMND1, RNASEH1, RNASEH2A, RNASEH2B, RNF10, RNF126, RNF40, RNF8, RNGTT, ROGDI, ROMO1, RPA1, RPAP1, RPAP2, RPE, RPF1, RPF2, RPIA, RPL10A, RPL11, RPL12, RPL13, RPL13A, RPL14, RPL15, RPL17, RPL18, RPL18A, RPL19, RPL21, RPL22, RPL23, RPL23A, RPL24, RPL27, RPL27A, RPL28, RPL29, RPL30, RPL31, RPL32, RPL34, RPL35, RPL35A, RPL36, RPL37, RPL37A, RPL38, RPL4, RPL5, RPL6, RPL7, RPL7A, RPL8, RPL9, RPLP0, RPLP1, RPLP2, RPN1, RPN2, RPP30, RPP40, RPS10, RPS11, RPS12, RPS13, RPS14, RPS15, RPS15A, RPS16, RPS17, RPS18, RPS19, RPS2, RPS20, RPS21, RPS23, RPS24, RPS25, RPS26, RPS27A, RPS28, RPS29, RPS3, RPS3A, RPS5, RPS6, RPS7, RPS8, RPS9, RPSA, RPTOR, RRM1, RRP12, RRP15, RRP36, RRP7A, RRP8, RRP9, RRS1, RSL1D1, RSL24D1, RTF1, RTF2, RTN4IP1, RUVBL1, RUVBL2, RWDD1, SACM1L, SAE1, SAMD4B, SAMM50, SAP18, SAP30BP, SARS2, SART1, SART3, SBDS, SC5D, SCAF8, SCAP, SCFD1, SCYL1, SCYL2, SDAD1, SDHA, SDHAF2, SDHAF3, SDHAF4, SDHB, SDHD, SEC13, SEC61B, SEC61G, SEC62, SEC63, SEH1L, SERF1A, SET, SETD2, SETD3, SETD6, SETX, SF1, SF3A1, SF3A2, SF3A3, SF3B1, SF3B2, SF3B3, SF3B5, SFR1, SFT2D3, SFXN5, SGF29, SGO1, SH3YL1, SIGMAR1, SIN3A, SIRT1, SKIC2, SKIC3, SKIC8, SKP1, SLC25A1, SLC25A19, SLC25A21, SLC25A26, SLC25A3, SLC2A13, SLC30A1, SLC35C1, SLC35E1, SLC35F6, SLC66A1, SLMAP, SLX9, SMARCAD1, SMARCB1, SMC2, SMC3, SMC4, SMC5, SMC6, SMG6, SMPD2, SND1, SNRNP200, SNRNP27, SNRNP35, SNRNP40, SNRPA1, SNRPC, SNRPD1, SNRPD2, SNRPD3, SNRPE, SNRPF, SNU13, SNW1, SNX1, SOD1, SOD2, SPCS2, SPCS3, SPOUT1, SPR, SPTLC1, SQLE, SQOR, SRFBP1, SRM, SRP14, SRP19, SRP54, SRP68, SRP72, SRP9, SRPRA, SRPRB, SRR, SRRD, SRRM1, SRRM2, SRRT, SRSF2, SRXN1, SSB, SSBP1, SSRP1, SSU72, STAMBP, STEEP1, STIP1, STK16, STOML2, STT3B, STX16, STX5, STX8, SUB1, SUCLA2, SUCLG1, SUGT1, SUPT16H, SUPT3H, SUPT4H1, SUPT5H, SUPT6H, SUPT7L, SURF1, SURF4, SYMPK, SYNE4, SYVN1, TACO1, TADA1, TAF10, TAF12, TAF2, TAF3, TAF4, TAF5, TAF8, TAF9, TALDO1, TAMM41, TARS2, TATDN1, TBC1D13, TBC1D20, TBCA, TBCB, TBL3, TCF25, TCP1, TELO2, TEX10, TFIP11, TGS1, THADA, THNSL1, THOC1, THOC2, THOC3, THOC5, THOC7, THUMPD1, TIGAR, TIMELESS, TIMM10, TIMM13, TIMM21, TIMM22, TIMM44, TIMM50, TIMM9, TIPRL, TKFC, TLCD4, TMCO4, TMED10, TMED2, TMED3, TMEM165, TMEM33, TMEM70, TMF1, TNPO3, TOMM22, TOMM70, TPI1, TPP2, TPR, TPRKB, TPT1, TRAPPC1, TRAPPC10, TRAPPC4, TRAPPC5, TRAPPC8, TRAPPC9, TREH, TRIAP1, TRIP12, TRIP4, TRMT1, TRMT10A, TRMT11, TRMT112, TRMT13, TRMT44, TRMT5, TRMT6, TRMT61A, TRNAU1AP, TRNT1, TRPT1, TRRAP, TRUB1, TSC1, TSC2, TSFM, TSN, TSR1, TSR2, TSTD1, TTC17, TTC27, TTC39B, TTC4, TTI1, TTR, TUBGCP2, TUFM, TXNDC17, TXNL1, TXNL4A, TYMS, TYW1, TYW3, U2AF2, UBA2, UBA3, UBA5, UBAC2, UBE2C, UBE2G1, UBE2G2, UBE2H, UBE2I, UBE2J2, UBE2K, UBE2M, UBE2N, UBE3B, UBE4B, UBL5, UBN1, UBR7, UBTF, UBXN1, UBXN7, UCHL3, UCHL5, UCKL1, UFD1, UGP2, UMPS, UNC50, UNG, UPF1, UPF2, UQCC1, UQCR10, UQCRB, UQCRC2, UQCRFS1, UQCRH, UQCRQ, URB1, URB2, URI1, URM1, UROD, USE1, USO1, USP10, USP14, USP45, USP5, USP6NL, USP7, UTP11, UTP15, UTP18, UTP20, UTP23, UTP25, UTP3, UTP4, UTP6, VAC14, VAMP4, VARS1, VBP1, VCP, VMA12, VPS11, VPS16, VPS18, VPS25, VPS35, VPS45, VPS51, VPS52, VPS53, VPS54, VTA1, WARS1, WDHD1, WDR1, WDR12, WDR18, WDR26, WDR3, WDR33, WDR36, WDR4, WDR43, WDR44, WDR46, WDR48, WDR55, WDR59, WDR6, WDR74, WDR75, WDR82, WDR89, WSCD1, XAB2, XPA, XPNPEP3, XPO1, XPO5, XPOT, XPR1, XRN1, XRN2, XYLB, YARS2, YIPF6, YKT6, YME1L1, YOD1, YRDC, ZC3H14, ZC3H15, ZC3H3, ZCCHC7, ZCCHC9, ZFC3H1, ZMPSTE24, ZNF593, ZNF598, ZNF622, ZNHIT3, ZNRD2, ZNRF2, ZPR1

Column: mmc6.xlsx-Table_S5-Unnamed_16
Caption: in mitosis phosphoproteome (experiment ID: CCC5978 [part of the CCC5977 CCC5978 upload], see also **Table S5**)  Table S5. Phosphorylation Levels Quantification after CDK Inactivation, Related to Figure 3Relative site phosphorylation during the Cdc2 inactivation experiment (n = 8,381 phosphosites). Relative phosphorylation levels at 7 time points after Cdc2 inactivation (+10 μM 1-NmPP1) in mitosis are listed in columns U–AA, each headed with the respective time after 1-NmPP1 addition. Quantifications from only singly phosphorylated peptides are also listed in columns AC–AI. See Figure S1E for experimental design and details
Genes (628): AADAT, AASDH, AASS, AATF, ABCF1, ABCF2, ABT1, ACLY, ACP1, ACSF3, ACTR8, ADI1, ADK, ADRM1, AIMP1, ALDH4A1, ALYREF, ANKZF1, ANLN, AP2M1, AP3D1, APEX2, ARFGAP1, ARMC8, ASCC2, ASH2L, ASMTL, ASNS, ASPSCR1, ASS1, ATG13, ATG14, ATIC, ATP13A1, ATP6V1D, ATP6V1H, BDP1, BET1, BIN3, BLTP2, BMS1, BOP1, BRAP, BRD8, BRF1, BSDC1, BTAF1, BYSL, CAD, CCDC124, CCT3, CCT7, CD2BP2, CDC123, CDC20, CDC26, CDC37, CDC45, CDC6, CDC7, CDCA8, CDK7, CDK9, CEBPZ, CFDP1, CHAF1B, CHMP3, CHTF18, CIAPIN1, CKAP5, CLINT1, CLSPN, CNNM4, CNOT1, CNOT2, CNOT3, CNOT4, CNTRL, COG3, COPA, COPB1, CPSF1, CPSF2, CPSF3, CRISPLD2, CSTF3, CTDNEP1, CTDP1, CTNNBL1, CTR9, CWC15, CWC22, CWF19L1, CYB5R4, CYP51A1, DAPP1, DARS1, DBNL, DBR1, DCAF7, DCP2, DDX10, DDX24, DDX46, DDX51, DDX54, DEPDC5, DGAT1, DHDDS, DHFR2, DHX16, DHX29, DHX35, DHX8, DIAPH1, DIS3L2, DLAT, DLST, DMAP1, DNAJC1, DNAJC2, DNAJC21, DNMBP, DPY30, DRAP1, DROSHA, DSN1, DUT, DXO, EBNA1BP2, EDC3, EDC4, EEF2, EIF2B2, EIF2B3, EIF2B4, EIF2B5, EIF2S1, EIF2S2, EIF3A, EIF3B, EIF3D, EIF3E, EIF3G, EIF3H, EIF3J, EIF4A2, EIF4B, EIF4G2, EIF5, EIF5B, EIF6, ELL, ELOF1, EMG1, EPRS1, ERCC1, ERGIC2, ERH, ERMP1, ESF1, EXOC1, EXOC2, EXOC4, EXOC7, EXOC8, EXOSC7, FAM32A, FEN1, FLCN, G3BP1, G6PD, GATA6, GBF1, GCH1, GCSH, GEMIN2, GET3, GID8, GLO1, GLUL, GNL2, GPATCH4, GPCPD1, GPI, GPKOW, GPN1, GPX7, GRHPR, GRTP1, GRWD1, GTF2E1, GTF2F1, GTF2F2, GTF3C1, GTPBP4, GUK1, HDLBP, HID1, HIRA, HJURP, HLTF, HMGCR, HSD17B7, HSPA14, HSPA9, HSPBP1, HSPD1, HUWE1, IARS1, IBTK, IGBP1, IK, INCENP, INO80, INO80B, INPP5J, IPO4, IPPK, IST1, IVL, IWS1, JAZF1, KARS1, KDM1B, KIF11, KIF22, KIFC1, KMT2E, KNL1, KNOP1, KPNB1, KRI1, LARS1, LARS2, LEMD2, LEMD3, LIG1, LIPT1, LMBRD2, LRRC57, LTA4H, LTV1, LYAR, MAF1, MAP3K4, MAPK7, MAPKAP1, MCM10, MCM2, MCM4, MDN1, MED11, MED4, MED7, METAP2, MGLL, MIX23, MNAT1, MON2, MOSPD2, MPHOSPH10, MPHOSPH6, MRGBP, MSH6, MTHFR, MTOR, MTRR, MYBBP1A, NACA, NADK, NAF1, NASP, NBN, NCAPG, NCAPH, NCDN, NCOR1, NDC1, NFX1, NGDN, NIFK, NIPBL, NOB1, NOC2L, NOC3L, NOL10, NOL12, NOL6, NOL8, NOL9, NOLC1, NOP14, NOP2, NOP53, NOP58, NOP9, NSF, NTHL1, NUCLEOLIN, NUDC, NUP153, NUP214, NUP35, NUP50, NUP54, NUP58, NUP85, NUP93, NUP98, NVL, ORC1, ORC2, ORC4, OSBPL3, PA2G4, PAF1, PAN2, PAN3, PAQR3, PASK, PAXIP1, PBRM1, PCNA, PCNT, PDCD11, PDCD2, PDE12, PDPK1, PELP1, PES1, PEX14, PGM3, PHF12, PHF3, PHGDH, PI4KB, PIF1, PIK3R4, PIKFYVE, PIN1, PINX1, PISD, PLRG1, POLD3, POLH, POLR1A, POLR1G, POLR2A, POLR3E, POMT1, POMT2, PPAN, PPAT, PPHLN1, PPIL2, PPIL4, PPM1G, PPM1L, PPP1R10, PPP1R16A, PPWD1, PRC1, PRDX2, PRDX5, PRMT3, PRP4K, PRPF18, PRPF3, PRPF31, PRPF6, PSMA1, PSMA2, PSMA5, PSMA6, PSMC2, PSMC3, PSMC6, PSMD1, PSMD14, PSMD2, PSMD4, PSMD7, PTDSS2, PTRH2, PUM3, PUS1, PUS7L, PWP2, QTRT2, RABEPK, RABGEF1, RAD1, RAD52, RANGAP1, RARS2, RB1CC1, RBBP5, RBBP6, RBM19, RBM22, RBM25, RBM28, RBM34, RBM8A, RBMX2, RBSN, RCC1, RECQL4, RFC1, RGP1, RIC1, RIDA, RIF1, RIOK2, RMI1, RMND1, RNF8, RPAP1, RPL10A, RPL12, RPL13, RPL15, RPL17, RPL22, RPL23A, RPL24, RPL28, RPL30, RPL32, RPL34, RPL35, RPL37, RPL4, RPL5, RPL7, RPL7A, RPL8, RPLP0, RPLP1, RPLP2, RPS10, RPS11, RPS12, RPS13, RPS14, RPS15A, RPS20, RPS21, RPS28, RPS29, RPS3, RPS8, RPS9, RPSA, RPTOR, RRM1, RRN3, RRP12, RRP15, RTF1, RUVBL2, SAMD4B, SAP18, SAP30BP, SCAF8, SCFD1, SCYL1, SCYL2, SDE2, SEC62, SEC63, SEH1L, SENP8, SETD2, SETX, SF1, SF3A1, SF3A3, SF3B1, SFR1, SGF29, SGO1, SH3GL1, SH3YL1, SIN3A, SIRT1, SKIC2, SKP1, SLC12A9, SLC2A13, SLC35C1, SLC35E1, SLC66A1, SLMAP, SMARCAD1, SMC4, SMNDC1, SND1, SNRNP200, SNRNP27, SNRNP35, SNRPA1, SNRPD2, SNW1, SNX1, SNX8, SPTY2D1, SRFBP1, SRM, SRP72, SRRM1, SRRM2, SRRT, SRSF2, SRXN1, SSB, STAMBP, STX8, SUPT16H, SUPT5H, SUPT6H, SUPT7L, SURF6, SYF2, SYNE4, SYVN1, TADA1, TADA3, TAF10, TAF11, TAF12, TAF2, TAF4, TAF5, TALDO1, TAPT1, TBC1D13, TCF25, TDG, TERF2IP, TEX2, THNSL1, THOC1, THOC2, TIMELESS, TMF1, TOPBP1, TP53BP1, TPI1, TPR, TRAPPC8, TRAPPC9, TREH, TRIP12, TRIP4, TRMT1, TRMT10A, TRMT11, TRMT112, TRNAU1AP, TRRAP, TRUB1, TSC1, TSG101, TSNAX, TSR1, TSR2, TTC17, TTF1, TTK, TUBGCP2, TYW1, TYW3, U2AF2, U2SURP, UBA2, UBA5, UBAC2, UBE3B, UBE4B, UBN1, UBR7, UBTF, UBXN1, UBXN7, UGP2, UPF1, UQCRB, URI1, USO1, USP10, USP45, USP5, USP6NL, USP8, UTP18, UTP3, VAC14, VAMP4, VPS35, VPS39, VPS51, VPS53, VPS54, VTA1, WARS1, WDR24, WDR3, WDR4, WDR43, WDR44, WDR48, WDR59, WDR70, WRNIP1, XPA, XRN1, YIPF6, ZC3H3, ZCCHC7, ZFC3H1, ZNF598, ZNF622, ZNFX1, ZNHIT6, ZNRD2, ZNRF2

Column: mmc7.xlsx-Table_S6-Human_ortholog_s
Caption: of human proteins reported as being phosphorylated in a cell-cycle-dependent manner (n = 537/882; **Table S6**)  Table S6. Cell-Cycle-Dependent Phosphoproteins in Fission Yeast and Humans, Related to Figure 2A total of 537 cell-cycle-dependent phosphosites with a cell-cycle-dependent phosphorylated human ortholog are listed. Cell cycle clusters (this study) are listed alongside the cell-cycle-dependent phosphorylation information for the human ortholog(s) from human cell lines studies (Olsen et al., 2010; Sharma et al., 2014). See Experimental Procedures for details
Genes (130): ABCF1, ABCF2, ANAPC1, ANLN, AP3D1, ARFGAP1, ASPSCR1, ATAD5, BMS1, BYSL, CAD, CDC20, CDC26, CDK7, CFDP1, CKAP5, CLINT1, CLSPN, CNOT2, CXXC1, DBNL, DCP2, DDX46, DIAPH1, DIS3L2, DNMBP, EDC3, EIF2S2, EIF3A, EIF3G, EIF3H, EIF4B, EIF4G2, EIF5, EIF6, ELL, ESS2, EXOC1, FEN1, GATA6, GBF1, GCN1, GTF2F1, GTF3C1, GTPBP4, HDLBP, HIRA, HTATSF1, IBTK, INCENP, IWS1, KIF22, KIFC1, LEMD2, LRRC57, LTV1, MCM10, MCM4, METAP1, MPHOSPH10, MPHOSPH6, MRGBP, MSH6, NACA, NBN, NCAPH, NDC1, NGDN, NOL8, NOLC1, NSF, NUP153, NUP155, NUP214, NUP35, NUP50, NUP54, NUP93, NUP98, NVL, ORC1, OSBPL3, PBRM1, PCNT, PDE12, PHF12, PNN, POLD3, PPHLN1, PRC1, PRPF3, PSMA1, RBM34, RBM8A, RFC1, RIF1, RPL12, RPLP1, RPLP2, RRP12, RRP15, SAMD4B, SCYL2, SEC62, SENP8, SETD2, SETX, SF1, SF3A1, SGO1, SH3GL1, SLMAP, SMARCAD1, SMNDC1, SPTY2D1, SRFBP1, SRRM1, SRSF2, SUPT16H, SUPT7L, TCF25, TERF2IP, TEX2, TMF1, WDR43, WDR44, WDR59, WRNIP1, ZCCHC7, ZNF598
